Paper: PMC9096232
Source: Rummagene, which extracts columns of genes from supplementary tables. Genes are given as human symbols even where the study used another organism, and not in the table's order.

Column: med-2022-0475-sm.xlsx-supplementary_table_1-Supplementary_Table_1_Differentially_expressed_genes_between_high-HRD_and_low-HRD_groups
Caption: Supplementary Table
Genes (930): A2M, A4GALT, AADAC, AADACL2, ABCA12, ABCA4, ABCA6, ABCC11, ABCC2, ABCG2, ABCG4, ABTB3, ACAN, ACCSL, ACKR5, ACMSD, ACOT11, ACOT6, ACOXL, ACSBG1, ACSBG2, ACSL6, ACTA1, ACTBL2, ACTC1, ACTG2, ACTL6B, ADAM20, ADAM29, ADAM32, ADAMTS6, ADCY8, ADCYAP1, ADGRL3, ADRA2B, AFF2, AGT, AGTR2, AIFM3, ALDH8A1, ALDOB, ALOX15, AMPH, ANGPTL1, ANGPTL3, ANGPTL8, ANK1, ANKDD1B, ANKRD1, ANO3, APBA1, APLN, APOBEC2, APOBEC4, APOD, AQP4, ARHGAP28, ARL14, ARL4A, ARR3, ASB14, ASPDH, ASXL3, ATCAY, ATP1A4, ATP6V1C2, ATP8A1, AWAT1, B3GALT5, B3GNT7, B3GNT8, B4GALNT2, BAG4, BCAT1, BCL2A1, BDNF, BHLHE41, BLID, BMP5, BMP6, BNC2, BSN, BTBD18, C11orf52, C11orf87, C17orf78, C19orf33, C19orf67, C1QL1, C1QL3, C1QTNF3, C1QTNF7, C1orf105, C20orf141, C2CD4A, C6, C6orf163, C8orf34, C8orf74, C9orf153, CA13, CA6, CACNA1E, CACNA1G, CACNA1S, CACNA2D2, CACNA2D3, CACNB1, CADPS, CALB1, CAMKV, CAND2, CARD18, CAV3, CBLN2, CCDC60, CCL17, CCL20, CCL22, CCL24, CCL28, CCND2, CCNI2, CD160, CD1B, CD200R1, CD226, CDH2, CDH20, CDH4, CDKL2, CDKN2B, CDRT4, CDSN, CDX1, CEACAM16, CEACAM8, CECR2, CELA2B, CELSR3, CENPW, CGA, CHADL, CHN2, CHRDL2, CHRM2, CHRM4, CHRM5, CHST3, CIMAP1D, CITED4, CKMT2, CLCA2, CLCA4, CLCNKB, CLDN20, CLDN6, CLEC2L, CLEC3A, CLVS1, CLXN, CNDP1, CNGB3, CNN1, COL11A2, COL3A1, COL6A6, COL8A1, COL9A1, CPA5, CPB2, CPLX2, CPNE6, CPXM2, CRCT1, CRH, CRHR2, CRLF1, CRMP1, CROCC2, CRYBA1, CRYBB2, CSAG1, CSAG2, CSF3, CST6, CTAG2, CTNNA2, CTNND2, CUX2, CWH43, CXADR, CYB5A, CYP11A1, CYP2A13, CYP2A7, CYP2E1, CYP2F1, CYP3A5, CYP3A7, CYP4A11, CYP4F22, CYTL1, DAB1, DAPL1, DAZL, DCBLD1, DDX53, DEFB134, DGKB, DGKI, DHDH, DHRS2, DIO1, DIO3, DISP2, DKK4, DLG2, DMBT1, DMC1, DMRT1, DMRT3, DNAH12, DNAH6, DNASE1L3, DOK5, DOK6, DPP6, DPYSL4, DRC2, DRD2, DSC1, DSG1, DSG4, DTHD1, DYNLT4, EBF1, ECEL1, EFCAB6, EFNA5, EFR3B, EGFR, EGR2, ENAM, ENO4, ENPP2, ENTPD8, EPB41L4A, EPCIP, EPHA4, EPHX4, ESR2, EXD1, EYA1, EYA4, FABP12, FAM124A, FAM167A, FAM186A, FAM186B, FAM25A, FAM9C, FANK1, FAT3, FBXO2, FBXW10B, FCRL6, FFAR4, FGF21, FGFR2, FGL1, FIGN, FLG2, FLRT2, FMO3, FNDC4, FOLH1, FOSL1, FOXA3, FOXC2, FOXE3, FOXI2, FOXL1, FOXP2, FRG2C, FRMD3, FRMD7, FSIP2, FSTL4, FTCD, FTHL17, FTMT, FXYD1, FXYD4, FZD9, GABBR2, GABRA4, GABRB2, GAPDHS, GARIN6, GAS2, GAS2L2, GATA5, GBGT1, GBP6, GBX2, GCNT1, GCNT3, GDAP1L1, GDF5, GDPD2, GFRA3, GIMAP5, GJB2, GJB4, GLB1L3, GLCCI1, GLDN, GLIPR1L1, GLRA1, GLT1D1, GNMT, GNRHR, GOLT1A, GP2, GPR141, GPR143, GPR18, GPR20, GPR22, GPR34, GPR52, GPR82, GRB14, GRIA1, GRIA2, GRIK2, GRIK3, GRIN1, GRIN3A, GRM4, GRM5, GRM8, GSG1, GSTA1, GTSF1, GUCY1A2, GUCY2C, GYPE, HAO2, HAP1, HAPLN3, HBG2, HCRTR1, HECW2, HELT, HEPACAM2, HES2, HES5, HGF, HGFAC, HHIP, HIPK4, HKDC1, HMCN1, HMX1, HOMER1, HOXA11, HOXB5, HOXB8, HOXD3, HPGD, HPX, HRNR, HS3ST4, HSD17B13, HSPB2, HTR1F, HTR2B, HTR7, HYAL1, IAPP, IDO1, IFITM10, IGF1R, IGF2, IGFL4, IGSF10, IGSF5, IGSF9B, IL1A, IL1RAPL2, IL26, IL5, IL6, INSL4, IPCEF1, IRGM, IRS4, ITGA2B, ITGA6, ITIH4, IYD, IZUMO2, KCNA2, KCNA3, KCNB2, KCNC1, KCND3, KCNH1, KCNH3, KCNIP4, KCNJ1, KCNJ13, KCNK10, KCNK9, KCNMB2, KCNMB4, KCNRG, KCNS2, KCNT1, KCNT2, KIAA0825, KIRREL2, KLB, KLHDC8A, KLHL14, KLHL30, KLK14, KLK3, KLRC2, KLRC3, KLRK1, KRT13, KRT40, KRT71, KRT77, KRT79, KYNU, LALBA, LAMA2, LAMA3, LAMC2, LCA5L, LDHAL6B, LEFTY1, LENEP, LFNG, LGALS14, LGALS7B, LGI1, LGR4, LGSN, LHX4, LIF, LIMS2, LIN28A, LIPF, LIPG, LMO1, LONRF3, LOXHD1, LOXL4, LRRC14B, LRRC17, LRRC3B, LRRC4, LRRC4C, LRRC7, LRRC9, LRRCC1, LRRD1, LRRN3, LRRN4, LTK, LUZP2, LY6G6C, MAB21L1, MAEL, MAGEA10, MAGEA4, MAGEB2, MASP2, MC5R, MCC, MCOLN3, MED1, MEGF11, MEIS2, MEP1A, MEP1B, MESP2, METTL21C, MFGE8, MIA, MKRN2OS, MLANA, MLN, MMP25, MOGAT2, MS4A4E, MT1A, MT1G, MT1H, MT3, MTHFS, MTUS2, MUC13, MUC3A, MUC5AC, MUC6, MVD, MXRA8, MYBPH, MYH2, MYH7, MYL9, MYLK, MYO18B, MYOZ1, NACAD, NAV1, NCALD, NCAM1, NCAM2, NCAN, NDRG2, NDST3, NEB, NEFM, NEK10, NELL2, NEUROD2, NFATC1, NHSL2, NMB, NMNAT2, NMUR1, NOS1, NOTCH2, NOXA1, NPAS4, NPPC, NPR2, NPTX2, NRG1, NRGN, NRIP1, NRK, NRTN, NRXN1, NRXN2, NT5DC4, NTRK3, NUDT13, NUDT14, NXPH2, OAZ3, OBP2A, OGN, OIT3, OMD, OMG, ONECUT2, ONECUT3, OR2AE1, OR2AG2, OR2B6, OR2D2, OR52B6, OR52D1, OR52H1, OR7D2, OR9A2, OR9A4, OSBP2, OSR2, OTOGL, OTOR, OTP, OTX1, OXGR1, P2RY2, P2RY4, PAGE2, PAGE2B, PAPOLB, PAX1, PAX2, PAX7, PCDH18, PCDH19, PCDH7, PCDHB11, PCP2, PCSK6, PDC, PDE6C, PDGFB, PDZD9, PEG10, PGA5, PGLYRP1, PGPEP1L, PHEX, PIPOX, PIWIL2, PKD1L3, PLA2G2C, PLA2G2F, PLA2G4E, PLCL1, PLEKHG7, PLP1, PNLIPRP3, POLR2F, POMC, POMK, POU3F4, POU5F1, POU6F2, PPFIA2, PPP3R2, PPP4R4, PRB1, PRB2, PRB4, PRDM6, PRH2, PROKR1, PRPH2, PRR18, PRRX1, PRSS35, PRSS37, PRSS41, PRSS48, PTGDR, PTPRD, PTPRO, PVRIG, QRFPR, QRICH2, RAB26, RAB38, RAB40AL, RAD21L1, RANBP3L, RASGEF1C, RASL11A, RBFOX1, RBM44, RBP2, RBP7, RDH12, RDH8, RDM1, REEP6, RELN, RETN, RFX8, RGL4, RGN, RGS20, RGS22, RGS7BP, RHCG, RLBP1, RNF175, ROBO2, ROS1, RPA4, RPH3A, RPL23, RRAD, RSPO2, RTL1, RTN4R, RUNX1T1, RYR1, RYR3, S100A7A, S100A8, S100A9, S100G, SATB2, SCN2A, SCN3B, SCN9A, SDR9C7, SEC16B, SEMA6D, SERP2, SERPINA12, SERPINA5, SERPINB3, SERPINB4, SEZ6, SEZ6L, SFTPA2, SFTPB, SFTPD, SGCA, SGCE, SGIP1, SH2D4B, SH2D5, SHCBP1L, SHISA7, SHPRH, SLC10A1, SLC10A6, SLC13A2, SLC13A4, SLC13A5, SLC14A2, SLC15A1, SLC16A8, SLC17A9, SLC18A2, SLC22A8, SLC25A2, SLC25A41, SLC26A2, SLC26A4, SLC26A5, SLC28A1, SLC28A2, SLC2A9, SLC30A10, SLC35F3, SLC35F4, SLC38A11, SLC38A4, SLC38A8, SLC39A12, SLC44A5, SLC4A4, SLC4A8, SLC51B, SLC5A5, SLC8A1, SLC9A2, SLCO1A2, SLCO1B1, SLIT2, SLITRK4, SLITRK5, SMPD3, SMPX, SMR3B, SNCG, SNX22, SNX31, SOAT2, SOHLH1, SOST, SP5, SP6, SPAAR, SPACA4, SPATA1, SPATA21, SPATA31G1, SPIN2A, SPINK13, SPINK5, SPINK7, SPMAP2, SPMIP2, SPRR1A, SPTB, SRL, SRPX2, ST18, ST6GALNAC2, STAC2, STARD3, STARD9, STEAP2, STEAP4, STK32B, STK33, STMN3, STON2, STRA8, SULT1C2, SUMO4, SUN3, SV2B, SYNM, SYNPO2L, SYT2, SYTL5, TAS2R13, TAS2R14, TAS2R20, TAS2R3, TAS2R31, TAS2R42, TAS2R43, TAS2R5, TAS2R60, TAT, TBR1, TBX20, TCN1, TCP11, TDO2, TEDDM1, TERT, TET1, TEX101, TEX12, TEX14, TF, TFAP2B, TFF2, TFF3, TG, TGFB2, TGM5, THSD7B, TK1, TLL1, TMC1, TMC3, TMC5, TMCO5A, TMEFF2, TMEM100, TMEM158, TMEM190, TMEM196, TMEM213, TMEM45A, TMOD1, TMPRSS11D, TMPRSS11E, TMPRSS11F, TMPRSS4, TMPRSS5, TMTC1, TNFSF9, TNIK, TNN, TNNC1, TNNC2, TNNI2, TNNT3, TP53AIP1, TPH2, TPM2, TPPP2, TPSAB1, TREML1, TRH, TRIB2, TRIL, TRIM67, TRIM71, TRPC5, TRPC6, TRPM3, TRPM6, TRPV4, TSHR, TSPAN11, TSPAN16, TSPAN8, TSPYL6, TSSK4, TTC28, TTN, TTYH1, TUBA3C, TUBAL3, TYR, UGT2B11, UGT2B4, UGT8, UNC5D, UPK3A, UPK3B, UPP2, USH1C, VAX2, VCAN, VCX3A, VGLL1, VIL1, VSTM2L, VSX1, VWA5B1, VWC2, VWC2L, WDR27, WFDC12, WFDC2, WFDC5, WNK4, WNT10A, WNT5A, WNT5B, WNT9A, WT1, WWP2, XAGE2, XAGE3, XDH, XKR3, XKR6, XKRX, ZBTB32, ZBTB7C, ZDHHC19, ZDHHC22, ZEB2, ZFHX4, ZNF117, ZNF157, ZNF423, ZNF460, ZNF483, ZNF516, ZNF536, ZNF560, ZNF573, ZNF671, ZP2

Column: med-2022-0475-sm.xlsx-supplementary_table_2-supplementary_table_2_prognostic_HRD-associated_genes
Caption: Supplementary Table
Genes (48): ACSBG1, ACTL6B, ADAM32, APOD, C8orf34, CELSR3, CSAG2, CST6, CWH43, DKK4, DYNLT4, EFNA5, FFAR4, FGL1, GAS2, GBGT1, GRM5, GSG1, HOXD3, IL5, KIRREL2, LONRF3, LRRC9, MAGEA4, MIA, NEUROD2, NMUR1, OR2AE1, OSBP2, OTOR, PCDHB11, PEG10, PIWIL2, QRFPR, RDH8, RPL23, SATB2, SHCBP1L, SLC26A4, SLITRK5, SMPX, SPINK13, ST6GALNAC2, TAS2R20, TEX14, TRIL, XKR3, ZNF157

Column: med-2022-0475-sm.xlsx-supplementary_table_4-Supplementary_Table_4_Multariate_analysis_of_selected_sixteen_prognostic_HRD-associated_genes_in_TNBC
Caption: Supplementary Table
Genes (16): ACSBG1, ACTL6B, CSAG2, EFNA5, FGL1, GAS2, GRM5, GSG1, HOXD3, NEUROD2, OR2AE1, OTOR, PEG10, QRFPR, ST6GALNAC2, ZNF157
